Source: Rummagene, which extracts columns of genes from supplementary tables. Genes are given as human symbols even where the study used another organism, and not in the table's order.

Genes (86): ADRB2 ANKRD33B APLNR ARVCF ATP5F1D ATP5ME B3GNT8 BAG3 BCO2 BOD1 BSPRY CALR3 CD8B CDSN CFAP263 CLEC14A CMTM4 COMMD9 CPT1B DGAT2 DHX58 DIPK1A DND1 DOCK9 ECSCR F13A1 FBN2 FBXL14 FBXW5 FOXH1 GALK1 GBGT1 GNAS HEYL HPS1 ILDR1 JAM2 KCNA5 KLHL17 KLHL33 LAD1 LHB LOXL1 MAPK11 MED6 MTA2 NAT9 NKAPL NPY OPRK1 PAPOLB PCMTD2 PDZD4 PFKFB4 PITPNA PLA2R1 PPARG PRELID3B PRKCZ PRRT1 PTGDS PWWP2B RAB3IL1 RAD9A RBMXL2 RNF112 RNF157 RPL19 SDHAF4 SLC1A4 SLC22A31 SLC25A2 SLC5A11 SLC6A12 SLC9A3 SOX10 SOX14 SPON2 SRGAP3 ST8SIA2 TACC3 THBS4 TULP3 ZFP30 ZNF32 ZNF655
Column: pone.0189581.s003.xls-Hyper_Top2000-promoter
Caption: Top 2000 CpG sites differentially methylated in the offspring born to lactating dams that received a supplementation of methyl donors or a placebo during early pregnancy.(XLS)  Click here for additional data file

Genes (80): ADAMTS4 ADGRG5 ADRB2 ADRB3 APLNR ARVCF ATN1 ATP5F1D ATP5ME B3GNT8 BCO2 BTBD17 C7 CALR3 CCR10 CDH22 CDSN CELSR2 CFAP73 CLEC14A CLIC3 COL5A3 COL6A1 COXFA4L2 CPT1B CTDSP2 DAGLB DHX58 ECSCR EML3 ENTPD8 EPHB1 EXOC3L1 EXOC8 FBXL14 FCRLB FHOD3 FOXH1 GALK1 GNAS GRID2IP GRK2 GSK3A HDAC5 HEYL HSPB6 ICAM5 INKA2 KCNA5 KLHL33 KLK15 LPIN1 MAPK8IP1 MED15 MID1IP1 MOG NKAPL NR2F2 PAPOLB PFKFB3 PIPOX PITPNM2 PTCRA RAPSN RASD2 RBMXL2 SCYL1 SEMA4C SLC25A2 SLIT2 SMIM5 SOX14 SRGAP3 STMN3 SYPL2 TBC1D10C TMEM145 TMEM240 TTLL2 USH1G
Column: pone.0189581.s003.xls-Hyper_Top2000-exon

Genes (317): ACTA1 ADAP1 ADCK1 ADGRG5 AK8 ALPL AMBRA1 ANGPTL4 ANKS1B ANO5 APBB2 ARFGAP3 ARRB1 ASB2 ATP4A B3GNT8 BAIAP2 BCL2 BLK BOD1 BRINP1 BSPRY CACNA1B CALD1 CAMK2B CATSPER3 CBY2 CCDC85C CD83 CD8A CD8B CDH13 CDYL CELF4 CFAP263 CFAP73 CHCHD6 CHMP4B CLCN3 CLYBL CMTM4 CNGB1 CNTLN CSPG4 CSPG5 CTNNA2 CYP2C19 DAGLB DDX31 DGAT2 DGKB DGKD DHRS13 DHRS7B DHX32 DIP2C DIPK1A DISP3 DMGDH DND1 DNM1 DOCK7 DOCK9 DPP6 DRC1 DUOX1 DUSP7 DYSF EFHD2 ELAPOR2 ELL ELN EMP2 ENPP3 EVPL EYA2 F13A1 FA2H FAM131A FAM174B FBLN1 FBN2 FBXW5 FER FGF14 FGR FHIT FHOD3 FOXN3 FRMD5 FYN GALNT17 GALNT18 GALNTL6 GATAD2A GBGT1 GGTA1 GNA12 GNA14 GNAS GNG7 GRIK3 GRK1 GRK5 GRP GTSE1 GUCA1A GUCD1 GYS2 HDAC5 HIP1 HK1 IGF2 IGLL1 ITM2C JAKMIP2 JAM2 KCND3 KCNIP1 KCNQ1 KIF17 KLF15 KLHL17 KSR2 LAD1 LCP2 LHFPL3 LIMS1 LIPK LMO1 LRP11 LRRC71 LRRFIP1 LTF MACROD1 MACROD2 MACROH2A2 MAD1L1 MAN1A1 MAN2A1 MAP2K6 MAPK11 MAPK8IP3 MATN4 MBP MED12L MED15 MED6 MELTF MEOX2 MGLL MINDY4 MMD2 MMP16 MOCOS MSI2 MSN MSR1 MTHFD1 MTMR3 MTSS1 MTUS1 MYH3 MYH9 MYLK2 NAP1L4 NAT9 NCAN NDUFA10 NECTIN1 NFATC1 NHERF1 NOXA1 NR2E1 NR3C2 NSG1 NTNG2 NTRK3 NUDT14 NUP85 OPA3 OPRD1 PACC1 PARN PC PCGF3 PDZD4 PFKFB4 PIK3CG PIP4K2A PISD PITPNA PJA2 PLA2R1 PLCB1 PLCL2 PLEKHA2 PMEPA1 PMM2 PNPLA4 POMT2 POR PPARA PPP1R13L PPP1R14C PPP1R1B PPP6R1 PRKCA PRKCB PRKCD PRKCH PRKCZ PRKN PRODH PRR5 PTGDS PTPRU PWWP2B RAB37 RAB3IL1 RAB6B RADIL RALGPS1 RALYL RAPGEF1 RARA RASA3 RASL10A RBFOX3 RBPJL RECQL5 RGL1 RNF112 RNF122 ROPN1L RPL19 RPS6KA5 SAE1 SAG SCTR SEZ6 SH3GLB2 SH3KBP1 SIK2 SLC16A7 SLC26A7 SLC43A1 SLC4A9 SLC6A12 SLC6A6 SLC6A9 SLC7A5 SLC9A3 SMAD3 SMARCC2 SMG6 SMIM3 SORCS3 SORL1 SPOCK1 SPON2 SRC SRGAP3 SSBP3 ST8SIA2 STPG1 STX18 SUFU SV2B SVIL SYT10 TACC3 TAMALIN TBC1D1 TBC1D14 TBCD TBX2 TBX21 TBX4 TECPR2 TFAP2A THNSL2 TIMP2 TMEM115 TMEM117 TNFRSF10D TNIP2 TNNC2 TNNI3 TP53I11 TRIM47 TRMT9B TRRAP TSPAN11 TSPAN32 TSPAN5 UBASH3B UBXN11 UNC119 UNC93A UNG UPB1 UPK2 UPK3BL1 VAMP2 VIT VSTM1 WNT7A ZBTB48 ZCCHC4 ZEB2 ZIM2 ZNF32 ZNF395 ZNF398 ZNF75D ZZEF1
Column: pone.0189581.s003.xls-Hyper_Top2000-intron

Genes (79): ACTR3 ADRA1D ATP6V1B1 AVPR1B BDKRB2 C1QL1 CACNG1 CALY CD63 CD81 CHCHD10 CLIP1 CPNE8 DCT DLK1 DMRT1 DPP3 DSC3 ENG FGFR4 FZD10 GABRD GDNF GNAL GRK2 GRK3 HAAO HIP1 HOXD10 HSF4 HTR2A IRF4 IRX4 KCNB1 KCNQ1 KRT7 LTBP3 LY6D MARVELD3 MDP1 MRGPRF MRPS17 MYL2 NCF1 NGEF NKX2-5 NMBR NMUR2 NOP10 NPPB NTN3 NUPR2 OOEP OPRK1 PHOX2A PKP1 PLAAT3 PLAGL1 POU4F2 PTGER1 PTGIS RBMXL2 RBP1 RCBTB2 SALL2 SDHAF4 SLC13A5 SLC6A12 SMOC1 SRD5A2 TCAF2 TEAD2 TLCD3B TNXB TRIM6 TRPM3 USP18 VSX2 ZPBP2
Column: pone.0189581.s003.xls-Hypo_Top2000-promoter

Genes (104): ABL2 ACTR3 AMH AP1B1 AP4B1 ATP6V1B1 AVPR1B BLK C1QL1 CCN2 CCND1 CD63 CD79A CDH20 CDX2 CLMP COL12A1 CYTH2 DAP3 DAPK1 DCT DOK3 DSP DZIP1 ENOSF1 F12 FAM110D FCRLB FMOD FOXO4 FZD10 GAK GGT5 GLI2 GPAT4 GPR179 GPT HOXD10 IL1R1 IL21R IP6K3 IRX4 JPH4 KANK2 KANK3 KANSL3 KCNB1 KIRREL3 KRI1 KRT17 KRT7 KRT81 KRT82 KRT83 KSR2 LRATD1 LRATD2 LRRC8E LTBP3 MCOLN1 MEN1 MRGPRF MTUS1 NFKB2 NGFR NMBR NMUR2 NTN3 OLFM1 OOEP OPRK1 ORC1 OSR1 PHOX2A PIAS4 PLAUR PLEKHH3 PLOD1 POU4F2 PPP2R2B PRKDC PTGER1 RBM17 RBMXL2 RBP3 SBNO2 SH3GLB2 SIM1 SLC13A3 SLC29A4 SLC43A1 SMTNL2 SOD3 SPIRE2 SPSB2 SRMS TBR1 THY1 TNXB TRPV3 TTC22 TXNRD2 VIL1 ZNF511
Column: pone.0189581.s003.xls-Hypo_Top2000-exon

Genes (356): ABCC6 ACAD9 ADAM12 ADAP2 ADD2 ADGRD1 ADGRG1 ADGRL1 AGO2 ALPL ANKH ANKRD33B ANKS1B AP1B1 APOBEC3A ARHGDIB ARHGEF10L ARHGEF2 ARSG ASAP3 ATP2A1 ATP8A2 B3GNT2 B4GALNT3 BAIAP2 BCL2 BCL2L11 BDKRB1 BTBD9 C1QTNF9 C5 CA8 CACNA1B CAMK2D CAPN5 CAPN8 CAPZB CARS1 CATSPERT CCDC157 CCDC85C CCHCR1 CD99 CDC14B CDCA7L CDH13 CDH17 CDH22 CDK14 CDK5RAP2 CELF3 CELF4 CFAP45 CHCHD6 CHD6 CHID1 CHRM3 CHST8 CLIC5 CNNM4 CNTFR COA8 COMP CPLX1 CPNE2 CPNE8 CPNE9 CPQ CPT1A CRAMP1 CREB3L1 CSK CUBN CYB5R3 CYP26B1 CYP2S1 DDR2 DDX19B DEPTOR DGKD DHX34 DIAPH3 DIPK1A DIS3L2 DLGAP1 DMRT1 DPP6 DTNA EBF2 EEF1AKMT1 EEFSEC EEIG1 EFCC1 EHMT1 EHMT2 ELL ELOVL5 EMID1 EMILIN2 EMX1 ENG ENOSF1 EP400 EPHA10 EPHB1 EPHB2 FADS2 FAF1 FAM13C FBXL20 FGF14 FGF18 FGFR2 FGFR4 FHIT FMNL2 FNTB FOXN3 FRMD5 GABRB3 GALNTL5 GALR2 GATD1 GDF7 GDNF GFRA2 GHRHR GNAS GNG7 GPR37 GSG1L GTF3C1 GUCD1 GULP1 HCRTR1 HS3ST5 HSF4 HTR2A IGLL1 IL36R IMPACT ING5 INPP5D IQSEC1 IRAG1 IRF4 IRX4 ITIH5 ITPK1 ITPR1 IYD IZUMO4 JAK1 JPH3 KCNH1 KCNH3 KCNIP3 KCNJ12 KCNK2 KCNQ3 KCTD17 KIF17 KIRREL3 KRTCAP2 KSR2 LARGE1 LEF1 LHFPL3 LHPP LMF1 LRGUK LRRFIP1 LRRK1 LRRK2 LTBP2 LY6D LY6E MACF1 MAD1L1 MAP1B MARVELD3 MBNL2 MDP1 MEIS1 MICALL2 MLC1 MOB2 MORN5 MOSPD2 MPV17 MRPL13 MRPS17 MRPS2 MTUS1 MYL2 MYO10 MZF1 NCF1 NDST4 NDUFA10 NETO1 NGEF NKX2-5 NOC2L NOL10 NOP14 NOXA1 NPHP1 NPPB NR5A2 NSG1 NT5E NTN1 NUMB NXPH2 ORAI1 OSBP2 OXNAD1 PAK4 PALM2AKAP2 PARP1 PDIA4 PEPD PES1 PHF11 PITPNA PKP1 PLAAT3 PLCB1 PLCL2 PLD5 PLEKHH3 PLEKHM2 PLPP4 POU4F2 PPFIA1 PPP1R16B PPP2R5C PPP6R1 PRDM13 PRKCZ PRKN PRODH PTGIS PTGS1 PTK2 PTPN7 PTPRG PWWP2B RAB11FIP5 RAB37 RAB3IL1 RAB40C RABGAP1 RALGPS1 RASA3 RASGRP3 RASSF3 RBFOX1 RBFOX3 RBM20 RBMS1 RFX2 RGL1 RGS7 RNF122 RNF157 RNF216 RSPO2 RTEL1 RUNX3 S100A4 SCN1A SCO1 SEMA4D SERPINB1 SERPINB8 SIRT5 SLC13A4 SLC13A5 SLC1A5 SLC20A2 SLC24A4 SLC2A1 SLC35F3 SLC38A9 SLC5A9 SLC9D1 SLCO3A1 SLIT3 SMOC1 SMOC2 SMYD3 SORBS1 SORBS3 SORCS3 SOX5 SPACA7 SPOCK1 SPON1 SRGAP1 STAR STK32A STMN4 STXBP1 SULT2A1 SYN3 SZRD1 TAGLN3 TAS1R2 TBC1D22A TBC1D22B TBC1D24 TEX29 TFAP2B TGFB2 TGFBR2 THRA TJP3 TM4SF4 TMEM108 TMEM140 TMEM169 TMEM204 TMIGD3 TNFRSF10D TNIP2 TNXB TPRG1 TRAPPC3L TSNARE1 TUBB2B TWIST2 UNC5B UNC5D UPP1 UQCC2 USP18 UXS1 VAC14 VAMP2 VIPR2 WARS1 WDFY4 WNT3 WNT7A WWOX XXYLT1 ZBTB40 ZC3H12A ZDHHC14 ZFYVE21 ZNF444 ZNF75D ZPBP2 ZZEF1
Column: pone.0189581.s003.xls-Hypo_Top2000-intron

Genes (42): ACOX2 AOC3 ARAF ARHGAP6 B3GNT8 CDPF1 COG3 COL18A1 COX6B2 DSCC1 EIF1B ELL3 EMP2 EPHB2 FOXJ1 GANAB GAS7 GGT1 KCNC4 KRT74 LIN7B MBP MMEL1 MS4A1 NKAP NTN5 PDZD4 PLEKHA2 POU2F3 PRKD3 PRLHR PRRT1 RPS4X SLC35A2 SLIT2 SPRN SVBP TANGO2 TBR1 TKTL1 TRIM64 YDJC
Column: pone.0189581.s004.xls-Hyper_Top2000-promoter
Caption: Top 2000 CpG sites differently methylated in the offspring born to non-lactating dams that received a supplementation of methyl donors or a placebo during early pregnancy.(XLS)  Click here for additional data file

Genes (85): ABHD8 ANKRD39 AOC3 ARHGAP6 ARHGEF10L ARHGEF28 ARSL ASAP1 B3GNT8 BFSP2 BSND CCNF CDK5RAP2 CEACAM19 CFAP45 CLCN7 COL18A1 CRB1 CRX CSRNP1 DCXR DDR1 DHPS DLK1 EEF2 EMP2 EPB41L3 EPHB2 FAM110D FGFRL1 FMO5 FOXJ1 GGT1 GPR179 HCRTR2 INKA1 INPPL1 ISL2 JOSD1 KCNC4 KCNS1 KCNU1 LAMP1 LARS2 LLGL2 MED15 MGLL NAIF1 NECTIN1 NKAP NOSIP NSF NTN5 OBSL1 OPRD1 OSCP1 PLXNA2 PLXNB2 PPP1R13L PRKD3 PRLHR PTPN9 RAB26 RAB7A RNF41 RYR1 SERPING1 SGK2 SIPA1L2 SLC39A11 SLC5A4 SPECC1L SPRN SS18 TBR1 TENT4A TEX2 TMEM130 TOP3B TTLL2 ULK1 YDJC ZFYVE26 ZNF331 ZSCAN2
Column: pone.0189581.s004.xls-Hyper_Top2000-exon

Genes (335): ABCA4 ABCC8 ABCG1 ABL1 ACOT7 ACOX2 ACP7 ACTN4 ADAM12 ADAMTS12 ADAMTSL2 ADCY9 ADGRB1 ADPRHL1 ADSS1 AFAP1L2 AIFM1 ALPL ANKS1B AOC3 AP2S1 ARHGAP10 ARHGEF10L ARSG ASB1 ASIC2 ATP2A3 AXIN1 BANP BATF3 BCL2L14 BLK BPI CACFD1 CACNA1D CACNA1E CADPS CADPS2 CAPZB CARS1 CARS2 CCDC83 CD5 CD82 CDK14 CDK2AP1 CDK5RAP2 CDPF1 CDYL CELF4 CENPF CERS6 CHAF1B CHD6 CHRM3 CHST9 CHSY3 CLDN10 CLIC5 CLN8 CLTB CNMD COL13A1 COL26A1 COL27A1 COL4A1 COLGALT2 COQ8A CPQ CRELD1 CRHR2 CRX CSGALNACT1 CSRNP3 CTNNA2 CTNNA3 CYP2S1 DCLK1 DGCR8 DGKD DHCR7 DLAT DLEC1 DLGAP4 DLK1 DNAJC24 DNAJC5 DOCK9 DPYD DRC11 DRC3 DYNC1H1 EEPD1 EIF2AK3 ELAC2 ELL3 ELOVL2 ENPP2 EPAS1 EPB41L3 EPHA2 EPHX1 ETV6 EXOC2 FANK1 FARP1 FARS2 FBF1 FBLN1 FBXW8 FCN1 FOXN3 FXR1 GALNT17 GALNTL6 GANAB GAS7 GATAD2A GGT1 GMDS GORASP1 GRIK4 GRINA GRK5 GRM1 HCRTR1 HDAC5 HDAC7 HMCES HS3ST3B1 IFT122 IGF1R IGLL1 IGLON5 ILF3 IQSEC1 IRF6 ITGB8 KCND3 KCNK9 KCNQ1 KCTD16 KCTD5 KIRREL3 LARGE1 LDLR LHPP LIMD1 LLGL2 LRRC47 LRRK1 LYSMD4 MACROD1 MAD1L1 MAML2 MAP3K7 MAP9 MAPK8IP3 MAPT MARCHF4 ME1 MED15 MEIS1 MERTK METRNL MGLL MND1 MSI2 MTPN MYL12A MYO19 MYO1D MYO9B NACC2 NCAPG2 NDUFAF6 NELFA NR5A1 NRXN2 NRXN3 NSG1 NUP210 OCIAD2 OLFM1 OPLAH OPTN PADI1 PADI4 PARD6B PARM1 PARVB PBX4 PCCA PDCD11 PDGFRL PDZD4 PEBP4 PECAM1 PGPEP1 PHACTR1 PINK1 PIPOX PKP1 PLBD2 PLCL2 PLD1 PLEKHM2 PLEKHM3 PLPP3 PLXNA2 POFUT3 POMT2 POU2F3 PPFIA4 PPHLN1 PPM1N PPP6R1 PPT2 PRIM2 PRKCB PRKCZ PRODH PROX1 PRR5L PSEN2 PSMB7 PTPN23 PTPN3 PTPRE PUDP PXDC1 RAB26 RAB30 RAB7A RASA3 RASL10A RASSF5 RBFOX1 RBFOX3 RBM19 RCC2 REEP6 RGS10 RGS17 RGS3 RNF122 RNF123 RPRD1A RPS4X RPS6KA2 RPTOR RUNX3 SBF2 SCARA5 SERGEF SFTPB SHISA9 SLC17A9 SLC22A23 SLC25A42 SLC29A4 SLC2A1 SLC2A6 SLC39A11 SLC5A4 SLC66A1 SLCO3A1 SMAD3 SMG9 SMOC2 SNW1 SNX22 SNX29 SORCS3 SORL1 SPDEF SPECC1L SPINK5 SRGAP3 STK24 STRN3 STX8 SUFU SULT2B1 SYT1 TBC1D14 TBC1D16 TBC1D22A TBC1D24 TBC1D5 TBCD TCF3 TDRD7 TERT TFAP2D TH THAP4 TKTL1 TMEM184A TMEM204 TMEM63B TNIP2 TOMM70 TPCN2 TPST2 TRAF3 TRAF4 TRAPPC12 TRAPPC9 TRIM37 TRIM64 TRIM67 TRRAP TSNARE1 TSPAN4 TSPEAR TXNRD2 UBAC1 UBE2L6 UEVLD UNC93A USP42 WNK3 WNT3 WWOX XRN2 XXYLT1 ZBTB16 ZDHHC14 ZDHHC5 ZNF341 ZNF423 ZNF521 ZNF644 ZUP1
Column: pone.0189581.s004.xls-Hyper_Top2000-intron

Genes (43): ANGPTL4 APLNR ARHGEF10L ARL14EP ASCL2 CA5A CHRM1 CLPP CSPG4 DGCR6L ELMO2 EMD FANCD2OS FGF16 FKBP6 HIC2 HINFP HSPB8 IFFO1 ING1 KBTBD12 LRRC24 LRRC30 MAFK MOG ODF4 PGA5 PNMT RAB3A RBMXL2 RFX4 ROPN1 RYR1 SHISAL2B SNAI1 SPON2 SRPX TSN UBE2J2 VRTN ZIC3 ZNF165 ZNF628
Column: pone.0189581.s004.xls-Hypo_Top2000-promoter

Genes (90): ADCK1 ALKBH2 APLNR APMAP ARHGAP6 ARHGEF5 ATF6B ATG7 ATP13A2 BAP1 BEST1 CA5A CCDC88B CCKBR CCNF CDH20 CELF4 CELSR3 CHRNB4 CHST10 CHST12 CLPP COMMD9 COQ8A CRMP1 DGCR6L DNAH9 DNTTIP1 DOCK6 DSP ENOSF1 EPB41L3 GALNTL6 GATA3 GPR37L1 GRAMD1B HPS5 HRC HSPB8 IL36R ING1 KANK2 KASH5 KPTN LIPE LRRC30 LRRC8E LRRK1 MAEA MST1 NAT10 NEIL1 NLE1 NMT1 NOC2L NOSIP NRXN2 NUDT7 NUP210 NWD1 ODF4 OSGIN1 PGA5 PLIN3 PNMT PPP1R37 PSD RASGEF1B RBM10 RBMXL2 REN RNF114 ROPN1 SELENOO SIK2 SIPA1L2 SLC27A5 SMARCB1 SYMPK SYNPO TAS1R2 TUBGCP2 VRTN WDFY4 YTHDF1 ZBTB21 ZIC3 ZNF197 ZNF296 ZNF395
Column: pone.0189581.s004.xls-Hypo_Top2000-exon

Genes (334): ABCA9 ABCC8 ABHD2 ABLIM3 ACACB ACAD11 ACO1 ACSL6 ADAM12 ADAMTS18 ADAMTS9 ADAP1 ADARB2 ADCY7 ADCYAP1 ADD1 ADD3 ADRA1A AFAP1 AFMID AGO2 AK8 ALDH4A1 ALOX5 AMFR AMN AMZ2 ANGPTL4 ANKRD27 ANKRD33B ANKS3 ANO1 AP5Z1 APOBEC3B ARHGEF10L ASPG ATG16L1 ATG7 ATP2A3 ATP2B2 ATXN10 BCAS1 BCL2 BMP7 BOC CACNA1B CALB1 CAMK2B CARHSP1 CARMIL1 CARS1 CCR9 CCZ1 CDC16 CDC45 CDK14 CDK5RAP2 CELF4 CEP43 CERS6 CLASP2 CLPTM1 COL13A1 COLEC12 COLQ CPNE2 CPNE5 CPPED1 CPXM2 CREB3L3 CRELD2 CRTAC1 CRTC1 CSGALNACT1 CSPG4 CTSD CYB5R4 CYP3A4 CYSTM1 DDC DDX1 DFFB DNAH9 DNAI1 DNAJC6 DNM2 DNMT3A DOCK9 DPP10 DPP6 DPYS DRC11 DRD2 DRD3 EEFSEC EEIG1 EFCC1 EFHD1 EFR3A ELL ELMO2 ELSPBP1 EMILIN2 ENO4 ENTPD6 ENTR1 EPB41L4A EPHB2 EPS15L1 ERG EXOC4 EXOC7 EYA2 FADS2 FANCD2OS FARP1 FASN FAT3 FGF16 FHIT FHOD3 FLCN FLNB FOXN3 FRMD4A GAK GALNT2 GALNTL6 GAS7 GATAD2A GFRA2 GLRX3 GMDS GNA12 GNAI1 GPATCH1 GRAMD1B GRB10 GRIK3 GRIK4 GTF3C1 HIP1 HMCES HNF4A HS3ST2 HS6ST3 HSPA12B HSPB6 IFFO1 IFT122 IFT43 IGF2 IGLL1 IKBKE ILKAP INHBA IQSEC1 ISL1 ITGA9 ITGB3 KAT7 KBTBD12 KCNH1 KCNIP1 KCNK9 KIF17 KLHL25 KRTCAP2 LCMT1 LMNA LRRC24 LRRC71 LSM6 LSP1 MACROD1 MACROH2A2 MAD1L1 MAEA MAFK MAP2K5 MARCHF10 MARK2 MED27 MET MGLL MIA3 MIOX MSN MYO10 MYOM1 MYOM2 NALF1 NECTIN2 NINJ2 NKPD1 NOC2L NODAL NOTCH4 NQO2 NRDC NSG1 NTNG2 NUP210 OMA1 OSBPL3 OSCP1 PACC1 PADI1 PADI4 PBX1 PCGF3 PDCD1 PEPD PEX14 PINK1 PINX1 PLCG1 PLCL2 PLXNA2 POC1A POLD1 POMK POU6F2 PPP1R16B PRKAR1B PRKCA PRKCZ PRKN PRODH PRR5 PSMD4 PTPRE PTPRG RAB20 RAB7B RABL6 RAC1 RAF1 RALGDS RALGPS1 RANGAP1 RARA RASA3 RASSF3 RBFOX1 RBFOX3 RBM28 RFX2 RFX4 RGS10 RGS3 RNF122 RNF170 RNF180 ROBO4 RPS6KA2 RUNX1 RXRA SARDH SCN5A SERGEF SH3BP5 SLBP SLC12A9 SLC13A3 SLC18A1 SLC24A4 SLC25A21 SLC3A2 SLC44A5 SLC6A1 SLC6A6 SLC7A5 SLC8A3 SLCO3A1 SMARCB1 SNAI1 SNX24 SNX29 SORCS1 SORCS3 SPON2 SPTBN4 STARD8 STK4 STX8 SUFU SUPT3H SUPT5H TBC1D22A TBCD TCF7L2 TCP11 TECPR2 TEX2 TGFBR2 THAP4 TIMP2 TMEM117 TMEM175 TMEM8B TNFRSF1A TNFRSF21 TNIP1 TNIP2 TPP2 TRAF3 TRAPPC12 TRAPPC9 TRIM29 TRIM37 TRIM44 TRIO TRMT61A TRPM7 TWIST2 TXNDC16 UBE2L6 UNC5B UPK3BL1 VAMP2 VIPR1 VPS13D WNT7A WWOX XPO4 YJU2B ZDHHC14 ZFAND3 ZKSCAN5 ZMYND8 ZNF165 ZNF423 ZNF75D
Column: pone.0189581.s004.xls-Hypo_Top2000-intron

Paper: PMC5724855 (part 2 of 2)
